Gene lists read by software from the paper's tables and supplementary files (Rummagene). Names were converted to human gene symbols, whatever the organism studied; row order is not kept.

Genes (140): ABI3 ACOT7 ACP2 ADA ADGRG1 AKR1C3 AMDHD2 ARK2C ARL2 ASMTL ASPSCR1 BATF3 BIRC3 BOLA2 C12orf57 C1QA C1QB CALML4 CARD11 CCL5 CD160 CD247 CD7 CD79B CDKN1C CEACAM3 CHST2 CKB CKS1B CLIC3 CSF1R CST7 CTSW CYFIP2 DOK2 E2F2 ENHO EOMES ETS1 EVL FAM110A FCMR FGFBP2 FKBP11 GALE GFRA2 GIMAP7 GNGT2 GNLY GPBAR1 GPR35 GRWD1 GZMA GZMB GZMH H4C12 HES4 HRAS HSD17B8 HSPB1 ICAM2 IER2 IFITM1 IL18RAP IL2RB IL32 IL3RA ING4 ISG15 ISG20 ISOC2 ITLN1 KLRB1 KLRF1 LAT LIME1 LRRC25 LST1 LTA LTB MATK MMP23B MOV10 MRPL17 MS4A4A MT1A MT2A MTFP1 MTSS1 MYOM2 NCALD NCR3 NENF NKG7 NR2C2AP NT5C NTHL1 NUDT1 PAOX PAPSS2 PDE8B PLAAT4 PMVK PPP1R16A PRF1 PTPRCAP RGS12 RHOC RINL RNF122 RNF126 RP9 RPUSD2 RRAS S1PR5 SBK1 SCGB3A1 SCRN1 SETBP1 SFMBT2 SFTPD SIGLEC10 SKAP1 SLAMF6 SLC2A6 SLC2A8 SLC44A2 SP110 SPOCK2 TAGLN TBC1D10C TGFBR3 TMC6 TRNP1 TRPV2 TSEN54 UNC119 VMO1 ZNF296 ZNF593
Column: 18_2026_6162_MOESM2_ESM.xlsx-Table_S2-Unnamed_8

Paper: PMC13013856
